Paper: PMC7756336
Gene lists read by software from the paper's tables and supplementary files (Rummagene). Names were converted to human gene symbols, whatever the organism studied; row order is not kept.

Column: JNR-99-110-s003.docx-0-Gene
Caption: System (Invitrogen). Primers were designed with Primer‐Blast NCBI tool or obtained from prior publications (**Supplementary Table**)  Supplementary Material  Click here for additional data file
Genes (12): AFP, FOXD3, KCNJ12, MAP2K3, ACTL6B, POU5F1, SOX10, MSX1, PODXL, TPPP, SOX8, GAPDH
